Paper: PMC11830718
Gene lists read by software from the paper's tables and supplementary files (Rummagene). Names were converted to human gene symbols, whatever the organism studied; row order is not kept.

Column: fphar-16-1501725.nxml-TABLE_1-Targets
Genes (10): AR, NOS2, IFNG, MAPK1, IDH2, MAPK14, JUN, NFE2L2, TP53, PPARG
